Paper: PMC11163017
Gene lists read by software from the paper's tables and supplementary files (Rummagene). Names were converted to human gene symbols, whatever the organism studied; row order is not kept.

Column: CTS-17-e13830.nxml-TABLE_2-Genes
Genes (20): ABCB1, ABCG2, ADRB2, CYP1A2, CYP2A6, CYP2B6, CYP2C19, CYP2D6, CYP3A4, DPYD, HMGCR, MTHFR, NQO1, NR1I2, SLC19A1, SLC22A1, SLCO1B1, TPMT, UGT1A1, VDR

Column: CTS-17-e13830.nxml-TABLE_3-Genes
Genes (9): CYP1A2, CYP2A13, CYP2A6, CYP2C8, CYP3A4, CYP3A5, CYP4F2, DPYD, TPMT

Column: CTS-17-e13830.nxml-TABLE_6-Gene
Genes (9): ABCB1, CACNA1S, CFTR, G6PD, GSTP1, NAT2, PTGIS, SULT1A1, VKORC1

Column: CTS-17-e13830-s001.docx-0-Gene
Genes (47): ABCG2, ABL1, ACE, ADH1A, ADH1B, ADH1C, ADRB1, ADRB2, AHR, ALDH1A1, ALK, BRAF, CACNA1S, COMT, CYP1A2, CYP2A13, CYP2A6, CYP2B6, CYP2C19, CYP2C8, CYP2C9, CYP2J2, CYP3A4, CYP4F2, ERBB2, F5, GSTP1, HMGCR, KCNH2, KCNJ11, KIT, KRAS, NAT2, NQO1, NR1I2, NRAS, NUDT15, PTGIS, PTGS2, RYR1, SCN5A, SLC22A1, SLCO1B1, SULT1A1, TPMT, VDR, VKORC1

Column: CTS-17-e13830-s001.docx-1-Genes
Genes (48): ABCB1, ABCG2, ACE, ADH1A, ADRB1, AHR, ALDH1A1, ALOX5, BCR, BRCA1, CACNA1S, CFTR, COMT, CYP1A2, CYP2A6, CYP2B6, CYP2C19, CYP2C8, CYP2C9, CYP2D6, CYP3A4, CYP3A5, CYP4F2, DPYD, DRD2, EGFR, ERBB2, F5, G6PD, GSTP1, HLA-B, HMGCR, KCNH2, KCNJ11, MTHFR, NAT2, NQO1, NR1I2, NUDT15, P2RY1, PTGS2, SLC19A1, SLC22A1, SLCO1B1, SULT1A1, TPMT, VDR, VKORC1

Column: CTS-17-e13830-s001.docx-2-Gene
Genes (20): ABCB1, CFTR, CYP1A2, CYP2A6, CYP2B6, CYP2C19, CYP2C8, CYP2C9, CYP3A4, CYP3A5, CYP4F2, DPYD, G6PD, NAT2, NUDT15, SLCO1B1, SULT1A1, TPMT, UGT1A1, VKORC1

Column: CTS-17-e13830-s001.docx-3-Genes
Genes (44): ABCB1, ABCG2, ACE, ADH1B, ADH1C, ADRB1, ADRB2, AHR, ALOX5, BCR, CFTR, COMT, CYP1A2, CYP2A6, CYP2B6, CYP2C19, CYP2C8, CYP2C9, CYP2D6, CYP3A4, CYP3A5, CYP4F2, DPYD, DRD2, EGFR, F5, GSTP1, HMGCR, KCNH2, KCNJ11, MTHFR, NQO1, NR1I2, NUDT15, P2RY1, PTGS2, SLC19A1, SLC22A1, SLCO1B1, SULT1A1, TPMT, UGT1A1, VDR, VKORC1

Column: CTS-17-e13830-s001.docx-4-Genes
Genes (30): ABCB1, ABCG2, ADH1A, ADH1B, ADH1C, ALDH1A1, BRCA1, CACNA1S, COMT, CYP2B6, CYP2C8, CYP2D6, CYP3A4, DPYD, DRD2, EGFR, ERBB2, F5, G6PD, GSTP1, HLA-B, MTHFR, NAT2, NR1I2, NUDT15, P2RY1, PTGS2, SLC22A1, SLCO1B1, VDR

Column: CTS-17-e13830-s001.docx-6-Gene
Genes (56): ABCB1, ABCG2, ABL1, ACE, ADH1A, ADH1B, ADH1C, ADRB1, ADRB2, AHR, ALDH1A1, ALK, ALOX5, BCR, BRAF, BRCA1, CACNA1S, CFTR, COL18A1, COMT, CYP1A2, CYP2A13, CYP2A6, CYP2B6, CYP2C19, CYP2C8, CYP2C9, CYP2D6, CYP2J2, CYP3A4, CYP4F2, DPYD, DRD2, EGFR, ERBB2, F5, G6PD, HLA-B, HMGCR, KCNH2, KIT, MTHFR, NAT2, NQO1, NUDT15, P2RY1, PTGIS, PTGS2, RYR1, SCN5A, SLC19A1, SLC22A1, SLCO1B1, SULT1A1, TPMT, VDR
